Gene lists read by software from the paper's tables and supplementary files (Rummagene). Names were converted to human gene symbols, whatever the organism studied; row order is not kept.

Genes (187): ABITRAM, ACER3, ACRBP, AGPAT1, ALDH2, ANAPC7, ANKRD13A, ANKRD37, AP3S2, APLP2, ARFGEF3, BBLN, BET1, BICD2, BIRC3, BLZF1, BST2, C9orf85, CA5B, CALHM2, CAPG, CAVIN2, CBL, CCNB1, CCNJL, CD69, CD81, CHMP6, CITED4, CKAP5, CLSTN1, CNTNAP2, CPNE2, CTNNBL1, CTSF, CTSH, CYP3A5, CYTH3, DAB2, DAPL1, DEAF1, DNAAF2, DNPEP, DSN1, DTNB, DUSP22, E2F3, EIF1, EMC2, ERCC6L2, EXPH5, F13A1, FAM3B, FBXW8, FCHO2, FERMT3, FOXJ2, FZD1, FZR1, GAB2, GALNT14, GALNT6, GMPPA, GP9, GPR183, GRB14, GRK6, HACD3, HNRNPAB, HPF1, HTATIP2, ICAM2, IFI27, IFT122, IRS2, ITGA2B, ITGB3, IVD, JUP, KIF22, KIF3C, KIFC2, KIN, KIZ, KPNA5, KRABD5, KRCC1, L2HGDH, LCN2, LGALS3BP, LY6E, MAML1, MAP3K5, MB21D2, MGLL, MNS1, MRPL46, MXI1, NAA15, NFATC1, NPAT, NPC2, NR2C1, OVGP1, PAK2, PCP2, PDZD2, PERP, PF4, PGCKA1, PGM2L1, PHACTR2, PHETA1, PHLDA1, PIAS1, PLA2G2A, PLAAT3, POGLUT1, PPBP, PPIL4, PPP1R14C, PPP1R1B, PRELID3A, PRIM1, PRKDC, PRPF4, PRRG4, PTGFRN, PTPRE, PYCR1, RAB31, RCN1, RGS18, RGS19, RNASEH2B, RNF139, RNF145, RNF6, ROBO1, RUFY1, SCD, SCGB1D2, SEC22A, SEPHS2, SEPTIN11, SEZ6L2, SF3B5, SH3BGRL2, SH3KBP1, SIX4, SLC12A7, SLC16A1, SLC16A5, SLC39A14, SLC45A4, SLX4, SNX27, SORD, SPIRE2, SRF, ST6GAL1, STEAP4, STUB1, SYCP2, TACC1, TCEANC2, TIMMDC1, TMEM218, TMEM91, TNFAIP8, TOP2A, TOR1AIP2, TSLIG2, TUBA4A, UBE2V2, VSIG2, YEATS2, ZBTB1, ZC3H15, ZFP2, ZHX2, ZNF100, ZNF117, ZNF346, ZNF490, ZNF662, ZNF689
Column: 13058_2025_2199_MOESM1_ESM.docx-1-GENE

Genes (6): ITGB3, JUP, PAK2, PDZD2, PERP, SH3KBP1
Column: 13058_2025_2199_MOESM1_ESM.docx-2-Gene

Paper: PMC12829041
